Paper: PMC8337112
Gene lists read by software from the paper's tables and supplementary files (Rummagene). Names were converted to human gene symbols, whatever the organism studied; row order is not kept.

Column: 9711176.f1.docx-0-Supplementary_table_S1_List_of_compounds-targets_identification
Caption: Table S1: list of compounds-targets identification. Table S2: list of targets involved in PPI with degree of interactions. Table S3: ontology (GO) enrichment analysis of the interacted target proteins. Table S4: the enriched KEGG pathways which are significantly associated with target proteins. Figure S1: a comprehensive approach to display the effect of coconut mesocarp juice extract on the streptozotocin-induced diabetes and diabetes-related complications using in vitro, in vivo and computational models  Click here for additional data file
Genes (47): PLA2G5, PTGS1, GSTP1, PRDX5, HBB, AKR1C1, EPX, SULT1C2, MPO, AKR1C4, SULT1A3, DDC, MCEE, GCG, TYR, CASP8, LCN2, PTGS2, TH, PLA2G2D, PLA2G1B, PLA2G2A, SULT1A2, LPO, CASP7, COMT, LRTOMT, OC90, SLC6A3, CYP1B1, CASP9, PLA2G2F, GSTT1, HMBS, PXDNL, CYP19A1, CYP1A1, PLA2G2E, DHDH, PXDN, PLA2G10, TPO, NQO1, CAT, PLA2G2C, CASP3, SULT1A1

Column: 9711176.f1.docx-0-Supplementary_table_S1_List_of_compounds-targets_identification_1
Genes (30): DHFR, DPYS, DPYD, TOP3A, PMS2, MLH1, TP53, UPP1, OGG1, ATAD2, SLC29A2, NAXE, TYMP, CRY2, UPP2, XPA, NTHL1, LAD1, TET3, REV1, TET1, CRY1, MBD4, POLH, EDC3, TYMS, YJEFN3, TDG, TGIF2, TOP3B

Column: 9711176.f1.docx-0-Supplementary_table_S1_List_of_compounds-targets_identification_2
Genes (5): SDHA, SULT1A2, SULT1A1, HBB, HBA2

Column: 9711176.f1.docx-1-Name
Genes (75): TYMP, AKR1C4, MLH1, LCN2, TOP3A, TPO, XPA, PLA2G2E, EPX, TET3, PLA2G2F, YJEFN3, LAD1, HBB, CASP8, PTGS1, CYP1A1, HMBS, EDC3, NAXE, PTGS2, GSTP1, HBA2, DHFR, MPO, COMT, UPP1, PXDN, UPP2, DDC, CASP7, REV1, TDG, MBD4, GCG, PLA2G2D, CYP19A1, CRY1, TP53, SLC6A3, OC90, SULT1A1, NTHL1, SDHA, CASP3, CRY2, POLH, TH, PLA2G10, NQO1, LRTOMT, CAT, PRDX5, OGG1, CYP1B1, TET1, DPYS, DPYD, MCEE, PLA2G2C, SULT1A3, TOP3B, CASP9, TYR, PLA2G5, LPO, DHDH, PMS2, PLA2G1B, PLA2G2A, AKR1C1, TYMS, SLC29A2, SULT1A2, SULT1C2
